Paper: PMC4304122
Source: Rummagene, which extracts columns of genes from supplementary tables. Genes are given as human symbols even where the study used another organism, and not in the table's order.

Column: 12014_2014_86_MOESM4_ESM.xlsx-Sheet1-Protein
Caption: differences in protein expression between lesional PsA and PsC skin. Assays were developed for **4**  Additional file 4: Table S4: List of 47 filtered and 2 housekeeping proteins, and the corresponding peptide sequences and transitions that were monitored in the multiplexed SRM assay. The sequence and transitions of the spiked-in heavy peptide are also depicted in the last three rows. (XLSX 13 KB)
Genes (48): ACOX1 ACTB AK1 ANGPTL2 ARMC1 ASPN C1QC CCN5 CPN2 CRYAB CYB5R2 CYFIP1 DAB2 EIF2A EIF2B4 FHL1 GGT5 GMFG GPS1 GRHPR HSBP1 HSD17B4 HSPA4L HSPA5 ITGB5 KRT18 LZIC MPST PAFAH1B2 POGLUT3 POLE POSTN PSMC2 PSMD13 PSME3 PTPA RENBP RNF113A RPL19 SFPQ SNCA SNX1 SRP14 SRPX TMED7 TUBB UBE2L6 VARS1

Column: 12014_2014_Article_86.nxml--Unnamed_0
Caption: 4: Table S4. Consistent with our LC-MS/MS analysis of the pooled samples, overexpression of **1**  Fold change (FC) of candidate markers in Set I and Set II* skin following SRM quantificationProtein nameCPN2GPS1C16ORF62FHL1SRPXSNCAPOSTNPAFAH1B2SRP14ITGB5PPP2R4LZIC
Genes (11): CPN2 FHL1 GPS1 ITGB5 LZIC PAFAH1B2 POSTN PTPA SNCA SRP14 SRPX

Column: 12014_2014_86_MOESM3_ESM.xlsx-Sheet1-Gene_Name
Caption: excluded immunoglobulins, unknown proteins and high abundance serum proteins from further analysis. Additional file **3**  Additional file 3: Table S3: Fold change (FC) of 47 elevated proteins in PsA skin compared to PsC skin, as identified by LC-MS/MS. *FC represents the ratio of the mean XIC values of 10 skin samples per group (PsA L vs. PsC L); **N/A indicates that a ratio could not be compiled since the protein was absent in PsC skin; ***P-Values were calculated using the student's t-tests; ****FDR represents the false discovery rate of each protein. (XLSX 11 KB)
Genes (46): ACOX1 AK1 ANGPTL2 ARMC1 ASPN CCN5 CPN2 CRYAB CYB5R2 CYFIP1 DAB2 EIF2A EIF2B4 FHL1 GGT5 GMFG GPS1 GRHPR HSBP1 HSD17B4 HSPA4L HSPA5 ITGB5 KRT18 LZIC MPST PAFAH1B2 POGLUT3 POLE POSTN PSMC2 PSMD13 PSME3 PTPA RENBP RNF113A RPL19 SFPQ SNCA SNX1 SRP14 SRPX TMED7 UBE2L6 VARS1 VPS35L
